Paper: PMC10008006
Gene lists read by software from the paper's tables and supplementary files (Rummagene). Names were converted to human gene symbols, whatever the organism studied; row order is not kept.

Column: dmso-16-629.nxml--Protein
Caption: CALM in obese patients compared with those in non-obese patients (Figures 2A–C and 3, **Table 2**)  The Differentially Expressed Proteins in Obese Patients with Type 2 DiabetesC9PON1HPXA1BGCFHR1ANGCALM3; CALM2; CALM1
Genes (6): CFHR1 ANG A1BG C9 HPX PON1
